Source: Rummagene, which extracts columns of genes from supplementary tables. Genes are given as human symbols even where the study used another organism, and not in the table's order.

Genes (10): ADA2 ARHGEF15 CTSA GLA HTRA1 LAMB1 NIT1 NOTCH1 NOTCH3 TREX1
Column: v1.xml-Table_7-Gene

Genes (10): ADA2 ARHGEF15 COL4A1 CTSA HTRA1 LAMB1 NIT1 NOTCH1 NOTCH3 TREX1
Column: v1.xml-Table_8-Mutated_gene

Paper: PMC12182829
